Source: Rummagene, which extracts columns of genes from supplementary tables. Genes are given as human symbols even where the study used another organism, and not in the table's order.

Genes (190): ACADM, ACP5, ACVR1, ANKH, ANKRD10, ARAF, ARGLU1, ARHGAP42, ARL13B, ARL6IP1, ARMCX4, ATL1, ATOH8, ATP13A3, ATP6V0D2, BAMBI, BIRC2, BMP8B, BNIP3L, BTK, C2CD4A, CA13, CACHD1, CACYBP, CAMSAP1, CBFB, CD58, CDCA8, CDKN3, CEBPG, CENPA, CENPE, CFH, CHMP1B, CHORDC1, CHSY3, CLCN6, CLEC2D, CLK1, CMTM8, CNN3, CNP, CRIP1, CYCS, DDX3Y, DHDH, DNA2, DNAJA4, DPY19L1, DR1, DUSP10, DYRK2, EIF2B3, ELAPOR1, ELK4, ENTPD7, ERCC6L, ERN2, ERRFI1, FAIM, FCN3, FLT1, FOXS1, FREY1, FZD1, GEM, GFI1, GINS2, GLRX2, GNA13, H2AX, HBEGF, HERPUD1, HIGD1A, HLX, HOXC9, HSP90AA1, HUS1, IFRD1, IGFBP3, IL11, IL13RA2, IL1A, IL33R, IL6, KCNK1, KCTD5, KIF22, KIF2C, KIFC1, KLF9, LAPTM5, LGR6, LIF, LIN9, LIPG, LRP4, LXN, MACO1, MAFK, MAP2K1, MAP2K3, MAP3K1, MAP3K8, MIS12, MNS1, MYBL1, MYBL2, MYLIP, NDC80, NIP7, NOL10, NPPC, NRCAM, NUF2, NUFIP1, NUP58, OXCT1, PAICS, PAIP1, PCDH10, PDE8A, PDRG1, PGGT1B, PHGDH, PIMREG, PLPP4, PLXNA4, POLA1, PPP1R15A, PPP1R3C, PPP4R2, PRDM2, PRKD1, PRMT2IP, PRPF38B, PRRC1, PTGES3, PTP4A1, RBBP8, RELB, RFC2, RLIM, RND1, RNF217, RRAD, RSL1D1, RYBP, SACK1D, SEH1L, SERBP1, SFPQ, SGK3, SHISAL1, SKP2, SLC25A34, SLC6A6, SMNDC1, SPAG1, SPATA2, SPATS2L, SSH1, ST8SIA2, STARD13, SUCLA2, SUSD4, TAPT1, TES, TIMM8A, TMEM97, TNFRSF11B, TOP3B, TRIB1, TRIM36, TRIM59, TSKU, TTC28, TTK, TWIST2, TYRO3, UBE2S, UQCRB, VIRMA, WTIP, ZFY, ZMYM5, ZNF207, ZNF468, ZNF586, ZNF655
Column: Table_5.XLSX-File_ctrl_vs_TF_p05__25184-Supplemental_Table_S6_Enlists_genes_with_change_in_CpG_methylation_in_promoter_region_wih_correlated_change_in_mRNA_levels
Caption: the genes with altered expression. Of these, 4186 CpG sites were in the promoter (**Supplementary Table S5**)  Enlists genes with change in CpG methylation in promoter region with correlated change in mRNA levels  Click here for additional data file

Genes (11): FOSB, FZD7, HEY2, HSPA6, ID2, NR4A3, PTGS2, SELE, SMAD6, SMAD7, SMAD9
Column: Table_1.xlsx-Sheet1-Unnamed_1
Caption: validate successful upregulation with tube formation and knockdown following CRISPR/Cas9-mediated targeting are provided in **Supplementary Table S1**  List of genes silenced by CRISPR/Cas9 with gRNA sequences and primers to validate knockdown. Also enumerated are the effect of knockdown on capillary tube formation and cell migration  Click here for additional data file

Genes (43): ATF2, ATF3, BDKRB2, BMP2, BMP4, BMPR2, BNIP3L, BTK, CCN2, CD24, CREM, CSF2, DDIT3, DUSP5, E2F2, EGR1, EIF4E, ERBB2, FLT3LG, FOXM1, HMGB1, IL6, IRF6, KDM5B, KITLG, MAP2K3, MAPK11, MEF2D, MITF, MYCN, NFATC1, NR4A2, PARP1, RB1, RBL1, RGS2, SMAD1, SMOC2, TGM2, TP53, TRIM24, VEGFA, ZFP36
Column: fphys-10-01502.nxml--Upstream_regulator
Caption: the activation prediction, 29 molecules were activated, and 15 molecules were in inhibition state (**Table 4**)  Predicted upstream regulators altered with capillary tube formationCSF2FOXM1DDIT3VEGFAERBB2BTKPARP1MITFHMGB1CREMEGR1E2F2EIF4ECD24SMOC2MAPK11KITLGBMPR2IL6TRIM24MYCNBDKRB2IRF6MAP2K3NFATC1BMP4ATF2FLT3LGBMP2RGS2ATF3SMAD1DUSP5MEF2DTAZZFP36NR4A2RBL1CTGFTGM2KDM5BRB1BNIP3LTP53

Genes (538): AADAT, ABCE1, ABTB2, ABTB3, ACADM, ACOT11, ACP5, ACSL5, ACVR1, ADAMTS5, ADGRG1, ADK, ADORA3, AHRR, ALG13, AMIGO3, AMPH, ANGPT1, ANKH, ANKRD10, ANLN, AOC3, AOX1, APOLD1, ARAF, ARC, ARGLU1, ARHGAP20, ARHGAP21, ARHGAP42, ARHGEF7, ARID5B, ARL13B, ARL6IP1, ARL8B, ARMCX4, ARRDC3, ASCC3, ASF1B, ATF3, ATL1, ATOH8, ATP11A, ATP13A3, ATP2A2, ATP6V0D2, AURKA, BAIAP2, BAIAP2L1, BAMBI, BCAS3, BCCIP, BCL2L11, BCL6, BCOR, BIRC2, BIRC5, BLM, BMAL1, BMP8B, BNIP3L, BRI3, BTK, BUB1, C2CD4A, C3orf52, C4orf46, CA13, CACHD1, CACYBP, CAMSAP1, CAPS2, CBFB, CBLL1, CCDC59, CCNB1, CCRL2, CD58, CDC73, CDCA4, CDCA8, CDK1, CDKN2D, CDKN3, CDT1, CEBPG, CENPA, CENPE, CENPL, CENPP, CEP72, CFH, CHAF1A, CHM, CHMP1B, CHORDC1, CHST11, CHST3, CHSY3, CIT, CKAP2, CKS2, CLCF1, CLCN6, CLDN23, CLEC2D, CLK1, CMTM8, CNKSR3, CNN3, CNP, COL17A1, COL24A1, COQ10B, COX6B2, CPEB2, CPS1, CREM, CRIP1, CRLF1, CSF2, CXCL3, CXXC5, CYB5R4, CYCS, CYP1B1, CYP27B1, DDHD1, DDN, DDX3Y, DDX46, DEPDC1B, DHDH, DIAPH3, DIPK2A, DKK1, DLX2, DNA2, DNAJA4, DOCK5, DOT1L, DPY19L1, DR1, DUSP10, DYRK2, E2F2, ECT2, EFNB2, EGR4, EID3, EIF2B3, ELAPOR1, ELK4, ENTPD7, ERCC4, ERCC6L, ERN2, ERO1B, ERRFI1, ESPL1, ETF1, EYA3, F11R, F3, FAIM, FAM107B, FAM110A, FAT1, FBXO33, FBXO34, FCN3, FERMT2, FGF13, FLT1, FLVCR1, FNIP2, FOS, FOSB, FOXS1, FREY1, FZD1, FZD7, GAN, GCH1, GEM, GFI1, GINS2, GLI2, GLRX2, GNA13, GP6, GPATCH4, GPBAR1, GRB10, GSPT1, GZF1, H2AC6, H2AX, H2BC12, H2BC18, H2BC5, H2BC9, H3-3B, H3C8, HAPLN1, HAS2, HBEGF, HERPUD1, HEY1, HIGD1A, HIVEP2, HLA-B, HLX, HMGA2, HMGB3, HOXC4, HOXC9, HPSE, HR, HS6ST2, HSP90AA1, HUS1, HYAL4, ID2, IFRD1, IGFBP2, IGFBP3, IKZF5, IL11, IL13RA2, IL1A, IL21R, IL33R, IL6, ILF3, ING1, INHBB, IRS2, ITPKA, ITPR1, KANK1, KBTBD2, KCNK1, KCTD5, KDM3A, KDM4C, KIAA0040, KIF22, KIF2C, KIFC1, KLF13, KLF5, KLF9, KLHL21, LAPTM5, LBH, LGR6, LIF, LIMD2, LIN9, LIPG, LMNB2, LMO2, LRCH1, LRP4, LRRC32, LRRC8C, LXN, MACO1, MAFK, MAGOHB, MAK16, MAP2K1, MAP2K3, MAP3K1, MAP3K8, MAPK13, MEF2D, MELK, MEST, MFSD2A, MGMT, MIPEP, MIS12, MMRN2, MNS1, MOAP1, MPRIP, MSX1, MYB, MYBL1, MYBL2, MYLIP, NAA20, NACC2, NAP1L5, NCAPD3, NCAPG, NCAPG2, NCOA5, NDC80, NDN, NECAP1, NEDD9, NEK2, NFIL3, NID2, NIP7, NOL10, NPPC, NR3C1, NR4A3, NRCAM, NUF2, NUFIP1, NUP58, OIP5, OPA1, OSBPL8, OSGIN1, OXCT1, P3H1, PAICS, PAIP1, PAQR8, PBX3, PCDH10, PCDH7, PCDH9, PDE8A, PDRG1, PDZD8, PER2, PGGT1B, PHF19, PHGDH, PHLPP2, PIK3CG, PIMREG, PLEK2, PLK4, PLPP4, PLPPR1, PLVAP, PLXNA4, PMEPA1, PML, PODXL, POLA1, PPP1CC, PPP1R15A, PPP1R3C, PPP2CA, PPP4R2, PRC1, PRDM2, PRICKLE2, PRKD1, PRMT2IP, PROX1, PRPF38B, PRR22, PRRC1, PTGES3, PTGS2, PTP4A1, RAB11FIP1, RAD54L, RAI2, RAP2A, RAP2C, RAPGEF6, RASL10A, RBBP8, RCL1, RELB, RFC2, RFTN2, RIF1, RIPK3, RIT1, RLIM, RND1, RNF217, RNF38, RNF6, RPL27A, RPP30, RRAD, RRM1, RRP12, RSL1D1, RYBP, S100P, SACK1D, SACS, SAT1, SBDS, SCML1, SEH1L, SERBP1, SETD7, SFPQ, SGK1, SGK3, SGMS2, SHISAL1, SIAH1, SIK1, SIK3, SIRT1, SKA1, SKP2, SLC1A4, SLC25A34, SLC26A2, SLC2A14, SLC3A2, SLC45A4, SLC6A6, SLC7A1, SLC7A11, SLC7A2, SLC7A5, SLC8A1, SMAD6, SMAD7, SMNDC1, SNAI2, SNIP1, SNRPN, SNTB1, SOCS1, SOX17, SOX2, SPAG1, SPART, SPATA2, SPATS2L, SPRY4, SRF, SRGN, SS18L1, SSH1, ST8SIA2, STARD13, STIL, STK24, STX1A, STXBP5, SUCLA2, SUSD4, SYNM, TACC2, TAF4B, TAPT1, TBC1D4, TBXAS1, TCF19, TCF7, TDG, TDRD3, TEDC1, TENT5A, TES, TFDP1, TFF1, TIMM8A, TIPE3, TLE3, TMEM170A, TMEM64, TMEM97, TMPO, TMSB15A, TNFRSF11A, TNFRSF11B, TNIP3, TNRC6C, TNS1, TOP2A, TOP3B, TPX2, TRIB1, TRIM13, TRIM36, TRIM59, TRIP13, TRMT6, TSC22D1, TSKU, TSPAN8, TSPYL2, TTC27, TTC28, TTF2, TTK, TTLL5, TUBGCP3, TWIST2, TXNIP, TYRO3, UBE2C, UBE2S, UBTF, UNC5B, UPP1, UQCRB, USP37, VASN, VEGFA, VGLL4, VIRMA, VPS53, WDR97, WHRN, WTIP, YAP1, ZBTB41, ZC3H13, ZCCHC14, ZDHHC23, ZFAND2A, ZFPM1, ZFY, ZMYM5, ZNF207, ZNF251, ZNF337, ZNF468, ZNF470, ZNF586, ZNF618, ZNF654, ZNF655, ZNF697, ZNF704, ZSWIM6
Column: Table_6.XLSX-File_ctrl_vs_TF_p05__25184-Supplemental_Table_S6_Enlists_genes_with_correlated_changes_in_mRNA_expression_and_CpG_methylation
Caption: and hypermethylation of the CpG sites was associated with the downregulation of 31 genes (**Supplementary Table S6**)  Enlists genes with correlated changes in mRNA expression and CpG methylation  Click here for additional data file

Paper: PMC6917667
